Paper: PMC8761402
Source: Rummagene, which extracts columns of genes from supplementary tables. Genes are given as human symbols even where the study used another organism, and not in the table's order.

Column: JCLA-36-e24148.nxml--Gene
Caption: for RNA‐seq. Differentially expressed genes (DEGs) between the two groups were further filtered out (|log**2**)  Significantly differentially expressed genes after downregulation of SLC27A2 (TOP10)KLRC3FOSBFPGT‐TNNI3KEGR1TSACCNTRK1FGFR2FOS/C‐ FOSDDR2NKG2‐EPLXDC1CNGB1SLC25A21KCNIP2TCF4LPHN2RP11‐47I22.3SMIM10PPFIA4
Genes (15): CNGB1 NTRK1 KLRC3 EGR1 TSACC FOSB SLC25A21 KCNIP2 PLXDC1 PPFIA4 FGFR2 ADGRL2 SMIM10 TCF4 DDR2
